Gene lists read by software from the paper's tables and supplementary files (Rummagene). Names were converted to human gene symbols, whatever the organism studied; row order is not kept.

Genes (6): FTO GCKR HHEX KCNJ11 PPARG SLC30A8
Column: v1.xml-Table_1-Genes

Paper: PMC3241825
